Source: Rummagene, which extracts columns of genes from supplementary tables. Genes are given as human symbols even where the study used another organism, and not in the table's order.

Genes (34): BMP6, CASP1, CREB5, CSF2RB, CXCL8, DDR2, ELF3, FLT1, FZD3, IL12RB2, IL18R1, IL18RAP, IL1A, IL1R1, IL1R2, IL2RA, IL6R, IL9R, INSR, ITGA1, ITGA11, ITGA5, ITGAM, ITGAX, JCHAIN, MTA2, RUNX2, SDC4, SOX9, STAT3, TGFBR2, TLR4, TNFRSF11A, VEGFA
Column: mmc2.xlsx-IPA_data-Supplementary_Table_S2

Genes (33): BMP6, CASP1, CREB5, CSF2RB, CXCL8, DDR2, ELF3, FLT1, FZD3, IGLL5, IL12RB2, IL18R1, IL18RAP, IL1A, IL1R1, IL1R2, IL2RA, IL6R, IL9R, INSR, ITGA1, ITGA11, ITGA5, ITGAM, ITGAX, JCHAIN, RUNX2, SDC4, SOX9, TGFBR2, TLR4, TNFRSF11A, VEGFA
Column: mmc2.xlsx-IPA_data-Unnamed_2

Genes (58): ALMS1, AQR, ARID3B, ASF1A, ASF1B, ATG2B, BEND3, BRD4, CACTIN, CHD8, CIP2A, CPVL, DHX35, DIDO1, DYNLL1, DYNLL2, EMSY, EPHA6, GATAD2A, GPATCH1, HDAC5, HIRA, JMJD1C, KNL1, LIN9, LRRC49, MBIP, METTL3, MLLT1, MSANTD2, MSH3, MYBL2, NACC1, NCOA6, NELFCD, NFAT5, PAXBP1, POLD1, POLH, PPP1R10, RAD50, RIF1, RNF8, SLU7, TFIP11, TLK1, TLK2, TPGS1, UBN1, UBN2, WDR83, XAB2, YEATS2, ZBTB33, ZBTB35, ZCCHC8, ZHX3, ZNF318
Column: mmc3.xlsx-BioID-MS_result_summary-Supplementary_Table_S4

Paper: PMC11166698
